Paper: PMC5126998
Gene lists read by software from the paper's tables and supplementary files (Rummagene). Names were converted to human gene symbols, whatever the organism studied; row order is not kept.

Column: 13059_2016_1099_MOESM7_ESM.xlsx-Sheet1-reference_Gene_name
Genes (11): BBS1, BBS12, BBS2, CEP290, DYNC2I2, INVS, NPHP4, PKD1, PKD2, TMEM67, TTC21B

Column: 13059_2016_1099_MOESM2_ESM.xlsx-Sheet1-Gene_Name
Genes (54): AHI1, ARL13B, ARL6, B9D1, BBS1, BBS10, BBS12, BBS2, BBS4, BBS5, BBS7, BBS9, CC2D2A, CELSR2, CEP120, CEP290, CSPP1, CTU2, DDX59, DYNC2H1, DYNLT2B, EVC2, EXOC3L2, IFT122, IFT140, IFT27, INPP5E, IQCB1, KATNIP, KIAA0586, KIF7, LRRCC1, MKKS, MKS1, NEK1, NPHP3, NPHP4, PKHD1, RPGRIP1L, SCLT1, SIL1, TBC1D32, TCTN1, TCTN2, TMEM107, TMEM138, TMEM231, TMEM237, TMEM256, TMEM67, TRAPPC3, TSLIG3C, WDR19, WDR35

Column: 13059_2016_1099_MOESM5_ESM.xlsx-TXNDC15-CTAP_MS_results-Unnamed_3
Genes (221): AASS, ACACA, AFG3L2, AIFM1, ALDH3A2, ALG1, ARF3, ARF4, ATP1A1, ATP1B3, ATP2A2, ATP5F1A, ATP5F1C, ATP5F1D, ATP5ME, ATP5MK, ATP5PD, ATP5PO, ATXN10, AUP1, B3GAT3, BCAP31, BLMH, BSG, BZW1, CAD, CAND1, CANX, CCT3, CCT4, CCT5, CCT6A, CCT8, CDC45, CDC50A, CDK1, CDS2, CLGN, CNP, COPA, COPB1, COPG1, COX4I1, COXFA4, CPT1A, CSE1L, DDOST, DDX39A, DHCR24, DNAJA1, DNAJA2, DNAJB11, DNAJB6, DYNC1H1, EEF1G, EEF2, EI24, ENO1, EPRS1, ERLEC1, ESYT2, FAF2, FANCD2, FANCI, FAR1, FLG, GANAB, GBF1, GCN1, GLUD1, GNB1, HACD3, HADHA, HAX1, HK1, HLA-A, HLA-C, HSD17B12, HSP90AA1, HSP90AB1, HSPA1A, HSPA5, HSPA9, HSPB1, HSPD1, HSPH1, IARS1, IGF2R, IPO11, IPO9, IRS4, KPNB1, LAMP2, LCN1, LDHA, LDHB, LMAN2, LRPPRC, MAD2L1, MAGED2, MSH6, MUCL1, NCAPD2, NCCRP1, NCLN, NGLY1, NME1, NOMO3, NUP188, NUP205, NUP210, NUP93, OAT, ORC4, P4HB, PC, PCCA, PCNA, PDIA3, PEPD, PFKL, PGRMC1, PGRMC2, PHB1, PHGDH, PKM, PPIA, PRKDC, PRMT5, PRSS1, PSMB2, PSMB5, PSMC1, PSMC2, PSMC3, PSMC4, PSMC5, PSMC6, PSMD1, PSMD13, PSMD14, PSMD2, PSMD3, PSMD6, RAB10, RAB1B, RAN, RAP1A, RDH10, RO60, RPL23, RPL38, RPN1, RPN2, RPS11, RPS14, RPS15A, RPS16, RPS18, RPS27, RPS3, RUVBL1, RUVBL2, S100A8, SBSN, SEC22B, SEC61A1, SEC61B, SERPINH1, SLC16A1, SLC1A5, SLC25A3, SLC25A5, SLC38A1, SLC3A2, SLC6A15, SLC7A3, SLC7A5, SMC4, SPNS1, SPTLC1, SRPRB, SSR4, STOML2, STT3A, TBCD, TCP1, TECR, TELO2, TIMM50, TMED10, TMEM9, TMX3, TNPO1, TNPO3, TRAM1, TRIP13, TTN, TUBA1B, TUBB, TUBB2B, TUBB4A, TUBB4B, TUFM, TXNDC15, UBE3C, UBR4, UGGT1, UNC45A, USP24, USP9X, VCP, VPS4A, WLS, XPO1, XPOT, YARS1, YWHAE, YWHAG, YWHAQ, YWHAZ

Column: 13059_2016_1099_MOESM6_ESM.xlsx-Sheet1-Gene_name
Genes (46): AHI1, ARL13B, ARL6, B9D1, BBS1, BBS10, BBS12, BBS2, BBS4, BBS5, BBS9, CC2D2A, CEP120, CEP290, CSPP1, CTU2, DDX59, DYNC2H1, DYNLT2B, EVC2, IFT122, IFT140, IFT172, IFT27, INPP5E, IQCB1, KATNIP, KIAA0586, KIF7, MKKS, MKS1, NEK1, NPHP3, NPHP4, RPGRIP1L, SCLT1, TBC1D32, TCTN1, TCTN2, TMEM107, TMEM138, TMEM231, TMEM237, TMEM67, WDR19, WDR35
